Source: Rummagene, which extracts columns of genes from supplementary tables. Genes are given as human symbols even where the study used another organism, and not in the table's order.

Genes (7): COL1A2, FGF10, FGF5, FGFR1, FOS, GAPDH, HSPA8
Column: 12864_2024_Article_11059.nxml-Table_1-Gene_name

Genes (27): AXIN2, BAMBI, CACYBP, CCN4, CCND3, CTNNB1, DAAM1, DKK1, FZD10, FZD3, LEF1, MMP7, NFATC4, NKD1, PLCB4, PRKACA, RHOA, SFRP2, SOST, WNT11, WNT16, WNT3, WNT4, WNT6, WNT7A, WNT7B, WNT8B
Column: 12864_2024_11059_MOESM3_ESM.xls-Sheet1-Unnamed_1

Genes (37): ACTMAP, ACVRL1, ADCY5, ADD2, ARRB1, CCR6, CDC25B, CHD6, DLG2, ENG, FBP2, GRIK2, GRIK3, HOXA2, HOXA6, HOXC6, MECP2, NFATC4, NYNRIN, OPRL1, PDE2A, PDE4A, PIAS3, PKN3, PLXNA3, PLXNA4, PTK2B, SEMA3G, SEMA6D, SIDT1, STAT5A, TEP1, TNFAIP3, TRAF1, TRAF3IP2, ZNF521, ZNF536
Column: 12864_2024_11059_MOESM6_ESM.xls-A_pattern-Symbol; 12864_2024_11059_MOESM6_ESM.xls-T1__pattern-Symbol

Genes (45): ACTMAP, ACVRL1, ADD2, ARRB1, CACNA1D, CCR6, CDC25B, CHD6, DLG2, ENG, FBP2, GNB3, GRIK2, GRIK3, HOXA2, HOXA6, HOXB5, HOXB6, HOXC5, HOXC6, LRMDA, MECP2, NFATC4, NYNRIN, OPRL1, PDE2A, PDE4A, PIAS3, PKN3, PLEKHG5, PLXNA3, PLXNA4, PTK2B, RGS6, SEMA3G, SEMA6D, SIDT1, STAT5A, TEP1, TNFAIP3, TRAF1, TRAF3IP2, ZAP70, ZNF521, ZNF536
Column: 12864_2024_11059_MOESM6_ESM.xls-A_pattern-preferredName; 12864_2024_11059_MOESM6_ESM.xls-A_pattern-node_name; 12864_2024_11059_MOESM6_ESM.xls-T1__pattern-preferredName; 12864_2024_11059_MOESM6_ESM.xls-T1__pattern-node_name

Genes (56): ABCC9, ADCY8, ANTXR1, ANTXR2, AOX1, BCAT1, BCL2L1, BDNF, C1QA, CD36, CD80, CD86, CLEC1A, CYP26B1, DGKG, FGF10, FLRT2, FZD4, GFPT2, HNRNPA2B1, HP, ICAM1, ICAM5, ITGA11, ITGA5, ITGAM, KCNE3, KCNJ8, KCNQ3, KIT, LCP2, LILRB3, MMP14, MMP2, NLRP1, NLRP3, NOD2, NTRK2, PDE4C, PDGFD, PDGFRB, PGM2L1, PLAT, PLCE1, PRSS57, PTGES, PTGIS, PTGS1, PTPRD, RDH16, SDS, STAT5B, THBS2, TLR1, TLR4, TXNIP
Column: 12864_2024_11059_MOESM6_ESM.xls-T2_pattern-Unnamed_1

Genes (53): ABCC9, ADCY8, ANTXR1, ANTXR2, AOX1, BCAT1, BCL2L1, BDNF, C1QA, C1QB, CD80, CD86, CLEC1A, CYP26B1, DGKG, FGF10, FGFRL1, FLRT2, FZD4, GFPT2, ICAM1, ICAM5, ITGA11, ITGA5, ITGAM, KCNE3, KCNJ8, KCNQ3, KIT, LCP2, MMP14, MMP2, NLRP1, NLRP3, NOD2, NTRK2, PDE4C, PDGFD, PDGFRB, PGM2L1, PLAT, PLCE1, PRSS57, PTGES, PTGIS, PTGS1, PTPRD, RDH16, SDS, SFRP4, STAT5B, TLR4, TXNIP
Column: 12864_2024_11059_MOESM6_ESM.xls-T2_pattern-Unnamed_4; 12864_2024_11059_MOESM6_ESM.xls-T2_pattern-Unnamed_6

Genes (14): DLX2, E2F8, FOXE1, HOXC13, LEF1, MSX1, MSX2, MYCN, NSD2, SP3, WDHD1, ZBTB7A, ZNF664, ZNF768
Column: 12864_2024_11059_MOESM7_ESM.xls-A_TFs-Description_for_the_best_hit

Genes (14): BHLHE22, E2F8, ENC1, FOXE1, HOXC13, LEF1, MSX1, MSX2, MYCN, SP6, SUV39H2, WDHD1, ZNF664, ZNF736
Column: 12864_2024_11059_MOESM7_ESM.xls-A_TFs-Unnamed_5

Genes (46): ELF4, EMX2, EN2, FOXK1, GLIS3, HES3, HOXA2, HOXA6, HOXB5, HOXB6, HOXC5, HOXC6, IKZF4, MECP2, MEF2B, MEIS2, MNT, NFATC4, NFIA, NPAS1, NPAS2, PIAS3, POU2F2, POU3F4, POU6F1, PRDM16, PRDM6, PROX1, RFX7, SHOX2, SMAD2, STAT5A, TOX, TOX3, TSHZ1, ZBED2, ZBTB20, ZBTB4, ZBTB7A, ZFHX3, ZHX1, ZNF142, ZNF521, ZNF536, ZNF592, ZNF831
Column: 12864_2024_11059_MOESM7_ESM.xls-T1_TFs-Unnamed_4

Genes (25): ARID3B, EBF2, FOXP2, HIF1A, HSF4, KLF11, KLF5, KLF6, KLF9, MEIS3, PITX1, PKNOX2, RBPJ, SIX2, SIX4, STAT5B, TSC22D3, ZEB1, ZFP37, ZFPM2, ZFTA, ZNF197, ZNF34, ZNF385A, ZNF84
Column: 12864_2024_11059_MOESM7_ESM.xls-Sheet3-Description_for_the_best_hit

Paper: PMC11610194
